Paper: PMC9131284 (part 2 of 2)
Gene lists read by software from the paper's tables and supplementary files (Rummagene). Names were converted to human gene symbols, whatever the organism studied; row order is not kept.

Column: thnov12p3946s1.xlsx-OTHER_infections_vs_NONE-Symbol
Caption: Supplementary table  Click here for additional data file
Genes (1040): EAF2, ECT2L, BACH2, LGALS9, TYROBP, PARP11, GNB4, PCDH19, EGR2, NLRC4, CALHM6, JAKMIP2, STOML1, GPR18, BST2, ZSCAN4, SUSD3, SPATC1, TMEM178A, NUB1, BIN2, GPRIN3, SMCO4, HRH2, SH2D3C, STARD8, CYRIA, MGP, TMEM176B, GPR34, APBB1IP, CXCL13, DPYSL2, SCN4B, IGF2BP3, APOL1, BEST1, ALOX5AP, ZNF366, RASGRP3, C3, ANO2, CLEC10A, LMNB1, GFRA1, PRR18, DOCK10, RNF19B, BATF3, OR52K2, MUC13, PDCD1LG2, MOV10, CCR5, LCP1, TGM2, LILRB2, GFI1, P2RX4, ENOX1, LGALS1, ITGA4, GAL3ST4, OR52K1, SERPINE1, MPL, GBP2, LTB, KCNJ1, DOC2B, STAT1, IFI35, CSF1, RFTN1, NPIPB9, HLA-DQA2, CSF3, PLEK, MLKL, COL28A1, CD300LF, NEIL3, ZFR2, ACHE, CLDN16, TRANK1, TLR8, USP2, SLAMF1, VCAM1, IFIT3, ARSB, PHF19, SDS, CD83, LRP2BP, PPARGC1A, EMP3, DRD2, PPP1R16B, RAB3B, FASLG, HAMP, NOD1, IKZF3, PPP4R4, TRAFD1, SERPINA1, ETS1, PXDN, TLR10, GPR183, ZNF683, RNASE6, IL27, REM1, GRIP2, ST8SIA5, RAB39A, PNMA8C, HS3ST3B1, CASP5, FCRL6, LRRC25, LAMP3, TNS3, TMEM52B, DOCK11, ACSS3, PIGZ, RGL4, SCO2, PLEKHO1, UGT1A5, TIMP1, TASL, ICAM1, CLDN17, IL18BP, HLA-DRB5, ALOX5, IRF8, CDNF, UPB1, CXCL10, MILR1, TMEM176A, SLC47A2, CEACAM3, LRRC36, CDKN2D, PIK3AP1, SLCO4A1, OAS2, GPR132, BCL11B, P2RY13, LAP3, CD7, FCHO1, CCRL2, SV2C, TRIM22, IRS4, GALNT13, CWH43, APOBEC3G, C1QC, NLRP14, TSPAN11, OSCAR, SVOPL, GSTA2, IL2RA, HS3ST6, PCED1B, CACNA1F, AGBL1, BATF2, EBI3, HHLA2, IL15, FGD2, DUOXA2, NME9, HIC1, CD84, TNFSF13B, CCL20, SMAD9, TDRD1, CLEC12A, SLAMF6, PDGFB, SLC26A5, CD48, SCN11A, KBTBD8, NFKB2, GNLY, TMCO5A, ASPHD2, ADAMTSL4, LILRB4, PCDHA13, LY86, RIMS3, NEXN, CDH11, CTSW, SLC7A7, CASP1, SLC34A2, TRAF3IP3, CD96, HSH2D, SAMD9, TNFRSF13B, TMPRSS7, CR1, GMFG, ECRG4, GIPC2, PARP14, RIPK2, RNF128, ADCY7, PRKCQ, PTPN7, IFI27, SULT1E1, SLC6A15, DUOX2, ISG20, ACADL, TIFAB, FOXN1, ARHGAP15, WIPF1, ADGRG5, EPOP, H1-5, GIMAP6, VSIG4, TNF, ELMO1, CD3E, SP140L, WAS, BTN3A1, PPP1R18, TAP1, CD2, SPOCK2, IL12RB2, FAM13C, ITGAM, ZAP70, RUFY4, SLC16A2, PTPRC, WDFY4, TRIM5, CD226, MARCO, E2F3, FCRL5, S100A12, MYBPC3, H3C12, SH2D2A, PIEZO2, PSMB8, SKAP2, ARHGAP31, UBE2L6, TMC8, HLA-DQB1, CACNG6, IL18R1, NCKAP1L, RHOH, FCGR1A, CD5, CST7, MCOLN2, DNM1, DTX1, DDX60, CCL4, MYBL2, OAS1, CMTM3, SLC5A9, RTP4, ICOS, SIGLEC10, CD163L1, PROS1, IL10RA, LAX1, PSTPIP1, EFHC2, RASGRP1, ATP10A, CLIC2, EOMES, LRP4, IFFO1, FRMD3, TRIM69, TRPM3, SIGLEC1, AIM2, RUNX1T1, RELB, DTX3L, ENAM, SEC14L5, MNDA, HLA-DPB1, TMEM273, LRRC3, ITGA5, NLRP3, NUGGC, PLEKHO2, CXCL9, FCN1, IL4I1, SIRPB1, COTL1, ACP5, TMEM255A, FXYD6, PSTPIP2, RBM24, GBP1, NCF1, GGT5, C10orf67, CCDC39, TMEM106A, SCML4, MRC1, SLA2, HLA-F, MS4A7, HK3, SPARCL1, PRF1, TNFAIP2, TNIP3, CD3D, NDRG4, SLC25A21, TOX, CORO1A, LHFPL2, P2RY14, MS4A14, MPP1, ETV7, CYTH4, CARMIL2, ARX, LPO, TNFSF14, MCM10, PCDHA12, CACNA1E, SH2B2, LY9, CCL18, IL3RA, C4B, FLT1, KPTN, SEC14L3, ITGAL, HES4, SLC43A3, BBOX1, APOBEC3A, ADAP2, ADGRE2, OLR1, RHBDF2, SLC16A12, HLA-DMA, NTF3, GRAP2, RASGRP4, EPS8L3, IL32, FFAR3, BCL2A1, CXCR6, C14orf132, ABCB1, PTPRQ, VIM, SNX20, TRIM38, ADAMDEC1, SLC1A3, GDNF, CD209, CCND2, KYNU, LAIR1, LILRB1, NCF4, HSPA6, CTLA4, FMNL3, NR1H3, MEGF10, MX2, NLRC3, SPI1, ASXL3, GHR, RAC2, IFI16, FGL2, XRN1, RARRES1, HIVEP3, SLCO1A2, BTG4, LCE3E, NBN, GPR84, IL12RB1, PAX5, FAM20C, UAP1L1, FCER1G, FPR1, TNFRSF9, TRIM21, EPSTI1, CAPG, PDE8B, CCBE1, AP5B1, TIPE2, FFAR2, TBX21, THSD4, SLFN11, ADM2, ANKRD33B, KCNH1, SLA, HVCN1, LILRA6, SYT11, SECTM1, CACNA1A, SNAI2, PPM1M, TCF24, CD200R1L, CARD16, KLHDC8A, FLVCR2, C1QB, FERMT3, MICB, ZC3HAV1, CD40, CMPK2, EPB41L3, POU2F2, VASH1, CEACAM1, RYR3, GBP3, PRKCB, PCDHB12, DEFB124, SP100, LOXL3, TNNI1, RAB29, GSDMC, BRCA2, ANKRD22, APOL4, CD74, MEFV, TRAM1L1, PCDHB1, IFI30, SLC38A5, PPM1K, ZBTB32, KLRD1, MAP4K1, P2RX1, SLFN12L, FLI1, ENO4, FCGR2B, FN1, SASH3, EIF2AK2, CXCL11, MMP12, ST3GAL5, RNF213, GLT1D1, SLC25A19, SERPINB9, SH2D1A, SCUBE1, CCDC194, SLC13A4, MMP13, LRP2, HAPLN3, DDX60L, AGAP2, APOL2, BANK1, TRPV2, CHST2, OLFML2B, DNAAF6, SIGLEC9, P2RY6, GZMH, FHOD3, RCSD1, HSD17B14, RGS1, CXCL3, CCL4L2, OTOF, CD27, IL2RB, TNFSF10, EPPIN-WFDC6, GRK5, PSME2, CCNA1, GAB3, SLC8A2, SPIB, C1GALT1C1L, USP18, GPR65, ITGB7, CD1D, IL1RN, GASK1B, ENG, CD37, THEMIS, FMNL1, OASL, NLGN4X, HAVCR2, SRGN, DAB1, LRRC8C, RBCK1, APOE, TESC, PTPRO, TRAF1, STAB1, ITK, CD300A, DNAH8, CD247, STAT2, IL10, ANKRD31, ZNF365, ARHGEF26, HTRA4, RGS16, CNTN1, ZNFX1, ANXA6, ADGRE1, FAM78A, CLEC4E, NEGR1, FBXO6, IKBKE, IFNG, ARHGAP25, AOAH, GIMAP1, ABI3, CYP27B1, GBP4, SLC39A8, POTEJ, MYO1G, EPPIN, IFIH1, IL15RA, ATF5, CGAS, PYHIN1, AQP7, GNGT2, SAMD9L, GSTO1, FGF14, NINJ1, CYSLTR1, MAOB, TNFRSF1B, OSBPL6, SCUBE3, MT2A, GIMAP8, AIF1, SH2B3, AQP11, LY6E, CD274, SLC2A6, GATA3, FLNA, SH3TC2, ZBP1, SIPA1, TLR4, KCNMB1, NOS2, SHFL, EFNB3, LIMD2, PADI2, GYPC, BTNL9, FMN2, SAA2, ARHGAP45, TMEM156, GIMAP5, PAMR1, SIT1, GUCY1A2, CSF1R, SLC26A8, HLA-DQA1, DCLK1, TNFRSF13C, FPGT-TNNI3K, STOML3, CCDC33, SIGLEC14, GAPT, GPR171, CCR2, MS4A6A, P2RX7, INHBA, GLRX, C3AR1, SLC23A1, AP1S2, DSCAML1, SLAMF8, ADA, GNG2, TLR7, GIMAP4, DENND1C, SLAMF7, ZEB2, CD300E, EDAR, CSF2RB, C1orf162, STARD4, GIMAP2, CD53, SAMSN1, SLC15A3, RUNX3, FCGR2C, ARHGAP4, NLRC5, NAIP, RMI2, MAFB, CCL5, BTN2A2, PIK3CG, LILRA1, BATF, CARD11, EDIL3, HELZ2, APELA, COL21A1, DAPL1, IFITM2, CXCR5, CCR1, ADPRH, SLC8A1, IFI6, XAF1, MOB3C, TBC1D10C, CALHM2, CD69, LCK, DTL, ARID5A, CMKLR1, LGMN, MPEG1, NCR1, CAMK4, FAS, SPTBN5, HELB, DYSF, KCNA3, KIF21B, ACAP1, PTGFR, LILRA5, PNPT1, PARP12, TMEM140, NLRP6, GZMB, EXOC3L1, ISG15, SPHK1, CD180, PDE1B, INPP5D, CLEC7A, ZNF385D, FCGR2A, SLC5A12, CXCR1, CFB, HLA-DOA, PDE3B, TOR1B, IRF7, PLVAP, MCUB, IFIT5, SSTR3, SPN, IDO1, BCL2L14, IL6, SCARF1, IL21R, GSTA3, PAG1, CXCR3, ZNF711, JCHAIN, TAP2, FAT3, CIITA, XCL1, GIMAP7, NRROS, MMP19, LY96, IGSF6, ITGA7, CD163, IKZF1, PNLIPRP3, IFITM3, CD3G, MYCT1, WFDC6, ITGB2, NTNG2, FCGR3A, KLHDC7B, NUPR1, ARNT2, AKAP5, CD33, HLA-DRB1, CD28, GPR82, ACOD1, IL1B, IL7R, IL2RG, SSTR2, BNC1, P2RY8, CLEC4D, SLC68A1, FGR, PARP9, RASAL3, SNX10, CORO2B, MAMDC2, TFEC, CLDN8, TAGAP, SLFN12, CATSPERD, SLC7A5, SLFN5, ERICH5, HCAR3, H2BC17, ADCY3, PML, NT5C3A, IL27RA, CSF3R, CD80, PSMB10, PCDHB3, STAT4, OAS3, NR1I2, WDR86, COL4A6, RSAD2, SEMA6B, CCL3, KLHL32, LACTB, CD244, PZP, ANKFN1, BTN3A3, CCL2, SEMA7A, CCL3L1, AQP9, SIGLEC7, ST6GAL2, HERC5, SELL, GPR174, KCNJ16, HOXB2, TDRD7, CLEC2B, ANO4, TRPM2, RAB42, EXOC3L4, DOK2, PARVG, VAMP5, PARP15, LILRB3, LYL1, LAT2, HCK, JAK3, CPVL, NFAM1, HLA-DRA, ABCD1, ERICH6, SLC43A1, PIK3R6, ANXA2R, DOCK2, ELN, STXBP5L, CTSL, DCN, GBP5, CD72, EMILIN2, SMOC2, MX1, GCH1, CD52, IDO2, FBXO39, LY6H, SP140, MKI67, CPNE5, C6, ADA2, CCL22, TAS2R46, PLEKHA4, APOL3, WSCD2, KMO, ADH6, PALD1, FYB1, FMOD, PDE4B, C4A, B3GNT6, UBASH3A, FCGR3B, ERBB4, FGF12, PITPNC1, CYBB, PLA2G7, NR2E3, TIGIT, PSMB9, SP110, NCAPH, HERC6, CCR7, SUCNR1, CISH, APOC1, KCNJ2, C19orf38, CDC25B, MROH2A, FSIP1, SCIMP, CRTAM, GRIK2, FAP, IL18RAP, UNC13D, ZNF831, LCP2, SLC25A28, DHX58, PLSCR1, FCRL3, C8orf34, FAM20A, CD86, CD79A, ADAM19, P2RX5, FGF20, GPR141, ST3GAL2, STX11, MSR1, MS4A4A, MTHFD2, SIRPA, PIK3R5, STAB2, MUC2, APOL6, ENPP2, BIRC3, HLA-DMB, LGALS2, CCDC141, ISLR, TREML2, HEATR9, C1orf141, IFI44L, THEMIS2, C1QA, RASSF4, CACNA2D4, LAG3, IRAK2, PHF11, TNFAIP6, NMI, CD14, TIFA, ZNF438, BTK, TTN, HLA-DPA1, ANKRD66, IFIT2, HSD17B13, TRIM31, MATK, P2RY10, IFIT1, SOCS1, PARP10, TGFB1, HPX, SFMBT2, SPATA4, NCOR2, ARHGAP9, TYMP, FCRL4, NKG7, ERAP2, POTEI, MS4A1, KLRC1, IFITM1, GZMA, IRF9, WARS1, RIGI, PDCD1, PKHD1L1, TGFBI, SLC26A4, SAA1, RENBP, IRF4, SLCO2B1, CD8B, IRF1, PRRX2, PLXND1, CD22, FPR2, SERPING1, IFI44, SPP1, FPR3, LILRA2, CD300C, PLAAT2, FAT4, CD8A, KLK8

Column: thnov12p3946s1.xlsx-OTHER_infections_vs_NONE-ENSEMBL; thnov12p3946s1.xlsx-OTHER_infections_vs_NONE-Gene_stable_ID
Caption: Supplementary table  Click here for additional data file
Genes (1045): LILRB2, RNF213, FASLG, TOR1B, CCL2, TIFAB, PPP1R18, LGALS1, BIRC3, ERICH5, B3GNT6, CYSLTR1, APOL2, PPP4R4, PTPN7, P2RX4, RENBP, CXCL11, LRRC36, TOX, IDO2, BTG4, LAX1, SIGLEC10, PTGFR, TRPV2, IFIT2, MROH2A, EBI3, RBCK1, KLHDC7B, LCP1, GBP1, ACHE, RHOH, MSR1, PLEK, SLC25A28, MAMDC2, RGS1, ECT2L, OLFML2B, SH2D1A, PIEZO2, C6, IL2RB, PIK3R5, PSMB9, LAT2, PTPRQ, LAMP3, PLAAT2, HOXB2, GPR65, HSD17B14, RIPK2, APOL1, PDCD1, AIM2, ADM2, ARID5A, SKAP2, TRPM3, OASL, TMPRSS7, HAMP, INPP5D, SLC15A3, RARRES1, SLFN12, ENOX1, TGM2, DRD2, GPR174, FCGR3B, EOMES, RGS16, P2RY14, HERC5, FAM13C, SASH3, CD163L1, IL3RA, TMCO5A, NOS2, CCR1, SPARCL1, POTEJ, CLDN16, CD74, SEC14L3, NUPR1, CD80, PIK3AP1, ARHGAP15, DPYSL2, HLA-DQB1, TMEM106A, GNB4, IFI35, ADA2, NMI, ETV7, PDGFB, CHST2, ZAP70, TNFRSF9, MLKL, ALOX5, BCL2A1, GIMAP2, HLA-DOA, HSD17B13, TAS2R46, REM1, IGF2BP3, SCARF1, JAK3, SCO2, GAB3, MPP1, KLK8, DNAAF6, TNIP3, WDR86, ADAMDEC1, FAP, GPR141, OLR1, APBB1IP, LILRA1, JCHAIN, GNG2, SLC6A15, NCR1, HRH2, IGSF6, CCL4L2, NTNG2, ARHGEF26, DOCK11, GLRX, CD69, IFNG, SEMA6B, CD1D, CD209, GYPC, TIGIT, TYMP, SPP1, FLVCR2, CARD11, CD3G, IL18R1, PARP11, CLEC12A, CD79A, FGL2, LCE3E, PNLIPRP3, CLEC10A, IFI6, HS3ST6, TRAF1, KCNH1, PARP10, ZNF438, SIGLEC1, PDE4B, ST6GAL2, ADAM19, PPM1M, CLDN8, WSCD2, GBP3, STAT4, NT5C3A, IFFO1, CD96, PHF19, PAG1, PCDHA12, PRR18, IL15RA, LGALS9, H2BC17, NPIPB9, GPR34, DUOX2, CPVL, TNFSF14, CD84, HERC6, ADPRH, SPI1, PRKCB, LAIR1, UAP1L1, CD247, BTNL9, PPM1K, SLC25A21, IL12RB2, RASGRP4, MPEG1, TMC8, ENO4, LRP2, HLA-DPA1, CXCL9, MEFV, PCDHB3, HK3, CD83, KPTN, TRIM38, CASP5, BIN2, IFI16, ZNFX1, MYBL2, IFI44, ANKRD31, UNC13D, CCND2, FFAR2, IFITM1, SH2B2, NUB1, SLC23A1, ISLR, SLA2, CCL18, PARVG, FHOD3, SAMD9, TMEM273, GIMAP1, NME9, NLRP14, CXCL3, SH3TC2, TMEM140, CCR7, OAS1, SCML4, CXCR1, ENPP2, GUCY1A2, SAMSN1, CLEC2B, C1orf141, GNGT2, P2RX1, LILRB3, FPR1, NLRC3, CCL3L3, CASP1, STAB1, ANXA2R, ZNF711, KCNMB1, TIPE2, SLAMF1, MRC1, GMFG, ANKRD66, WIPF1, GPR84, LY6H, ERBB4, GAL3ST4, SAA1, BTK, POU2F2, SCUBE1, ABCB1, SEPTIN6, SP110, SLC43A1, SIPA1, CYTH4, CD52, KBTBD8, BBOX1, CD3D, RCSD1, PDE8B, DTX1, TRAF3IP3, SLC68A1, BST2, MAFB, MMP12, CCL4, IL12RB1, CACNA2D4, NOD1, RASGRP3, PRF1, TFEC, P2RX5, TMEM52B, CCN3, TRIM31, TRPM2, GFI1, SIGLEC7, CPNE5, GNLY, C1QB, RUNX3, BRCA2, STAT2, TASL, RIMS3, EXOC3L1, MS4A1, KCNJ16, RAB42, SERPINA1, MPL, AGAP2, CD3E, GPR82, PROS1, TRIM21, CD72, PSMB8, TNFRSF13C, P2RY8, NDRG4, C1GALT1C1L, RAC2, MARCHF1, GRIP2, CSF3R, IL27RA, CD7, MAP4K1, MOB3C, SLFN11, CR1, APOE, ACP5, EMP3, S100A12, PLSCR1, DHX58, LPO, ASPHD2, CARD16, CISH, CMPK2, LY9, GSTO1, CCL22, GPR18, PHF11, SH2D2A, CD86, LILRA2, ECRG4, PCED1B, CTSL, FCHO1, AIF1, UPB1, NKG7, CDH11, IKZF1, CACNA1F, ZNF683, CCR2, PCDHB12, PXDN, BCL2L14, CATSPERD, SCUBE3, FBXO6, RYR3, ST3GAL5, AP1S2, TSPAN11, PTPRC, C4B, GZMH, SPIB, WAS, ITGA7, DTL, SLCO4A1, PAMR1, NUGGC, OR52K2, GIMAP6, IL18RAP, FCGR2B, ADAMTSL4, ACADL, FYB1, SULT1E1, CSF2RB, GPR183, ATP10A, CD300A, EIF2AK2, LHFPL2, GALNT13, CTSW, LYL1, PCDH19, FLI1, MMP13, CCRL2, PRRX2, LOXL3, RFTN1, COL21A1, FGD2, SEPTIN4, IFIT5, VCAM1, RAB3B, OSBPL6, LRRC8C, FOXN1, ADCY3, SPOCK2, MCM10, HSPA6, C14orf132, SCN4B, CD300C, TESC, DOK2, SOCS1, HLA-DPB1, AQP11, SLC16A12, AQP7, MGP, FRMD3, PLA2G7, CACNG6, MTHFD2, NCKAP1L, ELN, H1-5, SLCO2B1, LY86, ERICH6, CEACAM1, FMNL1, ARHGAP9, CACNA1A, SEPTIN1, HIC1, FMNL3, TAP1, CYRIA, OTOF, WDFY4, VAMP5, ELMO1, NLRP3, H2BC10, AP5B1, FGF14, EPOP, BACH2, ITGA4, IL7R, TNFSF10, CXCR5, FCGR1A, SLC16A2, SERPINB9, IL27, CSF1R, NEGR1, CACNA1E, LRRC25, CAPG, HELZ2, TLR8, ZNF366, C1orf162, VASH1, SLC26A8, NCF4, ASXL3, RTP4, DCN, TAGAP, SV2C, PSTPIP1, DYSF, ITGB7, PSMB10, MYBPC3, MS4A14, ICOS, AQP9, IFIT3, FGR, SPTBN5, IL2RG, HLA-DQA1, KCNA3, HIVEP3, PIGZ, BEST1, LY6E, TRIM22, TMEM178A, TNFAIP6, AGBL1, DNM1, PIK3CG, GZMA, CD300E, AKAP5, CSF3, MS4A6A, GIPC2, SLC5A9, BATF3, CXCL10, SFMBT2, FSIP1, TLR10, LCK, CCDC141, SAMD9L, ETS1, IL18BP, SLFN12L, MX2, TDRD7, LRP4, P2RY10, COL28A1, CFB, NINJ1, MILR1, PTPRO, CIITA, CCDC39, ST8SIA5, GRAP2, HTRA4, SHFL, GPR132, FAS, APOC1, NR2E3, BTN3A3, SEC14L5, CD37, GDNF, CD28, SLC34A2, FLT1, LTB, IL15, FLNA, SPATA4, SVOPL, KIF21B, DTX3L, TNS3, PIK3R6, OR52K1, SAA2, CXCR3, ANO4, NCF1, MARCO, PAX5, ISG20, SP140L, C3AR1, IL32, NTF3, ADGRE2, PCDHB1, RNASE6, FAM20A, RAB29, GBP4, TRIM5, NEIL3, CTLA4, C19orf38, ANKFN1, PNMA8C, SIRPB1, NR1H3, CD2, RIGI, PITPNC1, MUC13, FN1, E2F3, SPN, SLC7A7, HLA-DRB1, WFDC6, IRF7, TNFSF13B, ADAP2, IFITM2, SLC2A6, RBM24, EDAR, SERPING1, TRAM1L1, CALHM2, DENND1C, SNX20, KLHDC8A, SLA, RNF128, CCDC33, EPS8L3, TMEM176A, LILRA6, BATF, RGL4, TREML2, SLC39A8, EPSTI1, MYCT1, PCDHA13, SPATC1, LMNB1, FAM78A, LRRC3, CD33, SLAMF7, RSAD2, USP2, GRIK2, CD180, TIFA, CCBE1, NCAPH, P2RY13, STARD4, ZFR2, LILRB4, XRN1, SEMA7A, GAPT, CMKLR1, HLA-DMB, ICAM1, GLT1D1, GCH1, IKBKE, FAM20C, GHR, TBX21, HHLA2, SMCO4, C4A, IRS4, FPR3, TMEM255A, MKI67, DEFB124, CLEC4E, KYNU, C1QA, ARHGAP45, CD5, C10orf67, IL1B, C8orf34, HVCN1, CCDC194, ISG15, GSDMC, CSF1, RELB, PLEKHO1, IFIH1, DAPL1, THEMIS2, APOBEC3G, PARP12, ARHGAP25, GATA3, ITGAM, ACSS3, SERPINE1, CCL3, TNFRSF13B, CD14, CXCR6, CD274, EFHC2, TAP2, MMP19, PRKCQ, ENG, IRAK2, FMN2, PPP1R16B, SLC1A3, EXOC3L4, SSTR3, DCLK1, PARP14, SIGLEC9, INHBA, CD27, CCR5, NRROS, BTN3A1, ZEB2, KCNJ2, CMTM3, RUNX1T1, FAT3, GBP5, GSTA2, EPPIN-WFDC6, JAKMIP2, GZMB, IFITM3, ITK, ZNF385D, C1QC, APOL6, GPRIN3, DSCAML1, FPR2, GIMAP4, IL4I1, ADGRG5, HLA-DMA, CCNA1, STOML1, CD200R1L, CGAS, STX11, EMILIN2, MUC2, MCOLN2, ACOD1, MX1, GIMAP5, SLC26A4, CRTAM, CD48, AOAH, TGFBI, TCF24, ITGAL, IDO1, LILRB1, IRF9, ZSCAN4, RUFY4, ARNT2, GFRA1, TNNI1, ZNF831, H3C12, PDE3B, NBN, PSME2, SCIMP, CORO1A, DOCK2, SELL, ADCY7, CDKN2D, NLRP6, HAPLN3, ADA, CLEC4D, CDC25B, NFKB2, NR1I2, GSTA3, HELB, ITGB2, KLHL32, FCGR3A, FCRL5, STAT1, GBP2, TMEM176B, CCL5, NLRC5, MYO1G, GRK5, STAB2, KLRD1, BTN2A2, LIMD2, ANKRD22, IFI44L, SH2B3, PLEKHO2, FCGR2A, UBE2L6, FMOD, FFAR3, ABCD1, ATF5, PZP, ACAP1, NAIP, STOML3, CYBB, PLVAP, SLAMF8, SNAI2, IFIT1, GIMAP7, LAP3, FCRL6, TRIM69, ZBTB32, TBC1D10C, TYROBP, GGT5, IL1RN, CD8B, CWH43, WARS1, C3, SH2D3C, APOL4, FCER1G, ABI3, RASSF4, RASGRP1, MNDA, SLC26A5, EPPIN, MAOB, CORO2B, SLC25A19, NEXN, CD22, TNF, CALHM6, PDCD1LG2, CAMK4, STXBP5L, APOL3, ANO2, THEMIS, SYT11, PARP15, HLA-F, CD40, IL21R, FCN1, CXCL13, ENAM, IL10, TTN, LRP2BP, EDIL3, PPARGC1A, COL4A6, SIT1, ANXA6, ZNF365, GASK1B, USP18, DOCK10, XCL1, SCN11A, VIM, UBASH3A, CD226, ARHGAP31, LAG3, PML, MCUB, IKZF3, CDNF, FPGT-TNNI3K, ALOX5AP, SP140, LGALS2, FERMT3, MS4A4A, SIRPA, DDX60L, CEACAM3, FAT4, HS3ST3B1, PLXND1, EPB41L3, TRANK1, IL6, ADH6, GIMAP8, SDS, ARSB, PKHD1L1, SMOC2, OAS2, CLEC7A, IL2RA, SP100, POTEI, STARD8, PNPT1, ARHGAP4, MEGF10, SPHK1, BCL11B, DDX60, CLDN17, SUSD3, SMAD9, TMEM156, KLRC1, RASAL3, SLFN5, SSTR2, KCNJ1, PDE1B, TRAFD1, APOBEC3A, IFI27, CNTN1, FGF12, OSCAR, CD300LF, COTL1, TGFB1, ANKRD33B, SLC7A5, SLAMF6, SLC8A2, TLR7, KMO, MICB, NLGN4X, TDRD1, HCAR3, ITGA5, DNAH8, H3C2, EGR2, SLCO1A2, SUCNR1, CD244, LACTB, TLR4, THSD4, MOV10, CST7, HLA-DRB5, CCL20, LCP2, RMI2, HCK, PSTPIP2, ARX, TNFRSF1B, HPX, CD53, PLEKHA4, VSIG4, NLRC4, SLC5A12, SIGLEC14, XAF1, BNC1, BANK1, PYHIN1, FGF20, APELA, ZC3HAV1, CYP27B1, CD163, ERAP2, IRF4, EAF2, FCRL3, IRF8, PARP9, MT2A, SLC13A4, NFAM1, ADGRE1, SLC43A3, FXYD6, TNFAIP2, SRGN, OAS3, SECTM1, HSH2D, TIMP1, SLC47A2, BATF2, P2RX7, SNX10, FCRL4, ZBP1, IL10RA, RAB39A, CARMIL2, SLC8A1, LILRA5, IRF1, FBXO39, LY96, HLA-DQA2, DUOXA2, HES4, ST3GAL2, PALD1, PADI2, DAB1, CLIC2, RHBDF2, HLA-DRA, GPR171, CD8A, EFNB3, MATK, DOC2B, HEATR9, P2RY6, H3C3, LGMN, MS4A7, HAVCR2, IFI30, RNF19B, SLC38A5
